Paper: PMC3525241
Source: Rummagene, which extracts columns of genes from supplementary tables. Genes are given as human symbols even where the study used another organism, and not in the table's order.

Column: 1479-7364-5-4-265.nxml--Gene
Caption: A comparison of the MAF of **3**  Minor allele frequencies (MAFs) of clinically associated single nucleotide polymorphisms in African, US and Asian populationsGeneABCB1ABCC2CYP2B6CYP2C18CYP2C19CYP2D6CYP3A4CYP3A5CYP3A7UGT1A1
Genes (5): ABCB1, CYP2C18, CYP3A4, CYP3A5, UGT1A1

Column: 1479-7364-5-4-265.nxml--Unnamed_1
Genes (10): ABCB1, ABCC2, CYP2B6, CYP2C18, CYP2C19, CYP2D6, CYP3A4, CYP3A5, CYP3A7, UGT1A1
